Paper: PMC4521981
Gene lists read by software from the paper's tables and supplementary files (Rummagene). Names were converted to human gene symbols, whatever the organism studied; row order is not kept.

Column: NIHMS692624-supplement-12.xlsx-Sequence_Info-Supplementary_Table_11_continued
Genes (15): ARHGEF12, DLG3, LIN7A, MAGI1, MAGI2, PALS1, PATJ, PDZK1, PDZRN3, PTPN3, RADIL, RGS12, SNTB2, SNTG1, SYNJ2BP

Column: NIHMS692624-supplement-13.xls-significant_-_Table_1-Supplementary_Table_12; NIHMS692624-supplement-13.xls-in_peak_and_significant_-_Table-Supplementary_Table_12; NIHMS692624-supplement-13.xls-Feuil1-Supplementary_Table_12
Genes (113): AFDN, AHNAK, APBA1, APBA2, APBA3, ARHGAP21, ARHGAP23, ARHGEF11, ARHGEF12, CARD11, CARD14, CYTIP, DLG1, DLG2, DLG3, DLG4, DLG5, DVL1, DVL2, DVL3, ERBIN, FRMPD1, FRMPD2, FRMPD4, GOPC, GORASP2, GRIP1, GRIP2, HTRA1, HTRA2, IL16, INTU, LDB3, LIMK2, LIN7A, LIN7C, LNX1, LNX2, LRRC7, MAGI1, MAGI2, MAGI3, MAST1, MAST2, MAST3, MAST4, MPDZ, MPP2, MPP3, MPP4, MPP7, MYO18A, NHERF1, NHERF2, NHERF4, NOS1, PALS1, PARD3, PARD3B, PARD6A, PARD6B, PARD6G, PATJ, PDLIM1, PDLIM2, PDLIM3, PDLIM4, PDLIM5, PDLIM7, PDZD11, PDZD2, PDZD7, PDZD8, PDZD9, PDZK1, PDZRN3, PDZRN4, PICK1, PPP1R9A, PPP1R9B, PREX1, PTPN13, PTPN3, PTPN4, RADIL, RAPGEF2, RGS12, RGS3, RHPN1, RHPN2, RIMS2, SCRIB, SDCBP, SDCBP2, SHANK2, SHROOM2, SHROOM3, SHROOM4, SIPA1L2, SIPA1L3, SNTA1, SNTB1, SNTB2, SNTG1, SNTG2, SNX27, SYNJ2BP, TAMALIN, TIAM1, TJP1, TJP2, USH1C, WHRN

Column: NIHMS692624-supplement-5.xlsx-Feuil1-Supplementary_Table_4_Curated_HPV_E6_-_PDZ_interactions_from_the_literature
Genes (13): DLG1, DLG4, GIPC1, GOPC, MAGI1, MAGI2, MAGI3, NHERF1, PARD3, PATJ, PTPN13, PTPN3, SCRIB
